Paper: PMC3654847
Source: Rummagene, which extracts columns of genes from supplementary tables. Genes are given as human symbols even where the study used another organism, and not in the table's order.

Column: mv-v19-980.nxml--Gene
Caption: by at least 20 independent sequence reads on average was calculated for each gene (**Table 1**)  Coding length, coverage, and variant summaries for 36 autosomal dominant retinal dystrophy genes culled from the EVS6500 database%LengthAIPL1BEST1CA4CRB1CRXEFEMP1ELOVL4FSCN2GUCA1AGUCA1BGUCY2DHMCN1IMPDH1KLHL7C1QTNF5NR2E3NRLPITPNM3PROM1PRPF3PRPF31PRPF6PRPF8PRPH2RHORIMS1ROM1RP1RP1L1RP9RPE65SEMA4ASNRNP200TIMP3TOPORSUNC119
Genes (36): PRPF31, RHO, NRL, EFEMP1, BEST1, AIPL1, GUCY2D, CRB1, RP1, RP9, PITPNM3, ELOVL4, IMPDH1, PRPH2, FSCN2, RP1L1, SNRNP200, KLHL7, GUCA1B, NR2E3, PRPF8, SEMA4A, UNC119, PRPF6, CA4, CRX, TOPORS, ROM1, TIMP3, PROM1, PRPF3, RPE65, HMCN1, C1QTNF5, RIMS1, GUCA1A
